Source: Rummagene, which extracts columns of genes from supplementary tables. Genes are given as human symbols even where the study used another organism, and not in the table's order.

Genes (321): ADARB1, ADNP, ADNP2, AGGF1, AHCTF1, ARID3A, ARID5A, ASCC1, ASH2L, ASPSCR1, ATF1, ATF2, ATF3, ATF5, ATF6, BACH1, BAD, BANP, BATF, BCL3, BHLHE41, C19orf25, CBFA2T2, CBFB, CCDC25, CCNT2, CEBPB, CEBPG, CEBPZ, CFL2, CNOT4, CPSF4, CREB1, CREB3, CREB3L2, CREBZF, CRTC2, CTBP1, CTCF, CTNNB1, CUX1, CYB5R1, DAZAP1, DBP, DDIT3, DEAF1, DHX36, DIS3, DMAP1, DNAJC21, DNTTIP1, DUS3L, E2F4, E2F5, ECSIT, ELF2, ELK3, ELK4, EP300, ETV6, EXOSC3, FOXN2, FOXN3, FOXO1, FUBP1, GABPA, GABPB1, GADD45A, GAR1, GMEB1, GOT1, GTF2B, GTF2H3, GTF3C5, GTPBP1, GTPBP6, HBP1, HCFC1, HDAC8, HIVEP1, HIVEP2, HLTF, HMBOX1, HMG20A, HMG20B, ID1, ING3, ING4, IRF3, IRF4, IRF9, IVD, JAZF1, KAT2A, KDM2A, KDM4C, KDM5B, KLF10, KLF12, KLF4, KLF9, KRABD5, LARP1, LARP4, LAS1L, LMO2, LUZP1, MAFG, MAGEF1, MAP4K2, MAPK1, MAZ, MBD1, MBD2, MBNL2, MDM2, MECP2, MED30, MEF2D, METTL14, METTL3, MGA, MIOS, MLX, MLXIP, MRPL1, MRPL2, MSI2, MSRA, MTF1, MXI1, MYNN, MZF1, NCBP2, NCOR2, NFAT5, NFATC1, NFATC3, NFE2L2, NFIC, NFKB1, NFKB2, NFYB, NFYC, NMRAL1, NNT, NOC2L, NR1D2, NUAK2, NUP107, NUP133, OTUD4, PBX2, PDCD11, PDLIM5, PDS5A, PHF21A, PHTF1, PIK3C3, POLD2, POLE3, POU2F1, PPP1R10, PPP5C, PRDM4, PRNP, PSMC2, PSMD12, PTPMT1, PURA, R3HDM2, RARA, RBM22, RBM7, RBMS1, RBPJ, RELA, REST, RFC2, RFX3, RFXANK, RLF, RNF138, RPS6KA5, RUFY3, RUNX1, RUNX3, RUVBL1, RXRB, SATB1, SETBP1, SETDB1, SIN3A, SIRT6, SMAD2, SMAD3, SMAD4, SMAD5, SMARCA4, SMARCA5, SMARCC2, SMC3, SNAPC5, SP3, SP4, SPATS2, TAF1, TBL1XR1, TBP, TBPL1, TCF12, TCF3, TERF1, TFAM, TFAP4, TFDP2, TGIF1, TGIF2, THAP1, THAP11, THAP5, TIA1, TIMM44, TOB2, TOPORS, TP53, TRIM28, TRIM33, TRMT1, TSN, UBE2K, UBE2V1, UGP2, USF1, USP39, UTP18, VEZF1, VPS72, WRNIP1, XBP1, XPA, XRCC1, YEATS4, ZBED1, ZBTB1, ZBTB11, ZBTB16, ZBTB24, ZBTB35, ZBTB40, ZBTB43, ZBTB44, ZC3H7A, ZEB1, ZFP14, ZFP90, ZFX, ZFY, ZHX1, ZHX2, ZKSCAN1, ZNF10, ZNF107, ZNF138, ZNF143, ZNF146, ZNF148, ZNF160, ZNF217, ZNF22, ZNF224, ZNF226, ZNF236, ZNF24, ZNF267, ZNF280D, ZNF281, ZNF3, ZNF32, ZNF326, ZNF335, ZNF33A, ZNF33B, ZNF37A, ZNF394, ZNF397, ZNF429, ZNF430, ZNF431, ZNF444, ZNF451, ZNF480, ZNF490, ZNF506, ZNF524, ZNF600, ZNF622, ZNF639, ZNF652, ZNF655, ZNF669, ZNF672, ZNF675, ZNF688, ZNF692, ZNF708, ZNF721, ZNF75A, ZNF76, ZNF766, ZNF770, ZNF800, ZNF821, ZNF83, ZNF830, ZNF84, ZNF880, ZNF91, ZNF92, ZRSR2, ZSCAN18
Column: media-5.xlsx-B_cell_gene_modules-TF
Caption: genes within a module were assigned a weight derived from the tree-based regression analysis (**Supp. Data S1**)  Supplementary Data S1. Gene modules and top 200 genes from each module across all cell types

Genes (272): ADNP, AEBP2, AFF4, AGAP2, AGGF1, AGMAT, AHCTF1, AHR, AKR1A1, ARID5A, ASCC1, ASPSCR1, ATF1, ATF2, ATF3, ATF6, ATF6B, BACH2, BAD, BCL3, BMAL1, C19orf25, CAT, CBFB, CCDC25, CCNT2, CDC5L, CEBPB, CEBPG, CFL2, CNOT3, CNOT4, CPSF4, CREB1, CREB3, CREB3L2, CREBZF, CRTC2, CSNK2B, CTBP1, CTNNB1, CXXC1, DDIT3, DEAF1, DHX36, DIS3, DMAP1, DNAJC21, DNTTIP1, E2F4, ECSIT, EGR1, ELF2, ELK1, ELK3, ELK4, EP300, ETV6, EXOSC3, FOSB, FOSL2, FOXN2, FOXN3, FOXO1, GABPA, GAR1, GIT2, GMEB1, GOT1, GRHPR, GTF2B, GTF2F1, GTF2H3, GTF3C5, GTPBP6, H2BC15, HBP1, HCFC1, HDAC3, HDAC8, HIRIP3, HIVEP2, HIVEP3, HLTF, HMG20B, HOXB2, ID1, ING3, ING4, IRF9, IVD, KDM2A, KDM2B, KDM4C, KDM5B, KLF10, KLF12, KLF9, KLRG1, KRABD5, LARP1, LARP4, LAS1L, LUZP1, LYL1, MAFF, MAGEF1, MAP4K2, MAPK1, MAZ, MBD1, MBD2, MBD4, MDM2, MECP2, MED30, MEF2A, METTL14, METTL3, MGA, MRPL1, MRPL2, MRPS25, MSI2, MXI1, MYBL1, NCBP2, NFAT5, NFATC1, NFE2L2, NFKB1, NFKB2, NFYB, NMRAL1, NNT, NOC2L, NR1D2, NR1H2, NR2C1, NR4A1, NR4A3, NUP107, PCK2, PDCD11, PDS5A, PHF21A, PHTF1, PIK3C3, PML, POLE4, POLR2A, POU2F2, PPP1R10, PPP5C, PRNP, PTPMT1, PURA, R3HDM2, RARA, RB1, RBM22, RBMS1, RBPJ, RCOR1, RELA, RFXANK, RIOK2, RLF, RNF114, RNF138, RO60, RUNX1, RUNX2, RUNX3, SIN3A, SIRT6, SMAD2, SMAD3, SMAD7, SMARCA4, SNAI3, SNAPC5, SP3, SP4, SREBF2, SSBP3, STAT4, STAT5A, STAT5B, STAT6, TAF1, TBL1XR1, TBP, TBPL1, TCF12, TFAM, TFAP4, TFDP2, THAP1, THAP11, TIA1, TMEM33, TOB2, TOPORS, TP53, TRIM28, TRIM33, TRMT1, TSN, UBE2V1, USF2, USP39, UTP18, VEZF1, VPS4B, VPS72, XPA, XRCC1, YEATS4, ZBED1, ZBTB1, ZBTB20, ZBTB24, ZBTB35, ZBTB38, ZBTB7A, ZC3H7A, ZCCHC17, ZDHHC24, ZEB1, ZFP90, ZFX, ZHX1, ZKSCAN1, ZNF101, ZNF107, ZNF138, ZNF143, ZNF146, ZNF148, ZNF217, ZNF22, ZNF24, ZNF267, ZNF276, ZNF281, ZNF302, ZNF32, ZNF326, ZNF33A, ZNF33B, ZNF394, ZNF410, ZNF414, ZNF430, ZNF431, ZNF451, ZNF524, ZNF580, ZNF581, ZNF622, ZNF639, ZNF655, ZNF688, ZNF721, ZNF76, ZNF766, ZNF770, ZNF791, ZNF800, ZNF830, ZRSR2
Column: media-5.xlsx-CD4_T_cell_gene_modules-TF

Genes (305): ACAA1, ADNP2, AEBP2, AGAP2, AGGF1, AHCTF1, AHR, APEX2, ARID5A, ASCC1, ASPSCR1, ATF1, ATF2, ATF3, ATF5, ATF6, BACH2, BAD, BCL3, BMAL1, BRF1, C19orf25, CBFB, CCNT2, CDC5L, CEBPB, CEBPG, CNOT3, CNOT4, CPSF4, CREB3, CREB3L2, CREBZF, CRTC2, CSTF2, CTBP1, CTCF, CTNNB1, CUX1, CXXC1, CYB5R1, DDIT3, DEAF1, DIS3, DMAP1, DNAJC21, DNMT3A, DNTTIP1, DUS3L, DUSP22, E2F3, E2F4, E4F1, ECSIT, EGR1, EIF5A2, ELF2, ELK3, ELK4, EP300, ETV3, ETV6, FOSL2, FOXJ3, FOXN2, FOXO3, GABPA, GABPB1, GADD45A, GAR1, GLYCTK, GMEB1, GOT1, GRHPR, GTF2B, GTF2F1, GTF2H3, GTF3C5, GTPBP1, GTPBP6, HBP1, HCFC1, HDAC3, HDAC8, HIF1A, HIRIP3, HIVEP2, HIVEP3, HMBOX1, HMG20B, HTATIP2, ID1, ING3, ING4, IRF9, IVD, JAZF1, KDM2A, KDM2B, KDM4C, KLF10, KLF12, KLF13, KLF9, KRABD5, LARP1, LARP4, LAS1L, LUZP1, MAF, MAFF, MAGEF1, MAP4K2, MAZ, MBD1, MBD2, MBD4, MBNL2, MCTP2, MDM2, MECP2, MED30, MEF2A, METTL14, METTL3, MGA, MIOS, MLX, MLXIP, MRPL1, MRPL2, MRPS25, MSC, MSI2, MYBL1, MYNN, NCALD, NCBP2, NCOR2, NFAT5, NFATC1, NFE2L2, NFIC, NFKB1, NFKB2, NFYB, NFYC, NNT, NOC2L, NR1D2, NR1H2, NR2C1, NR2C2, NR4A1, NR4A3, NUP107, NUP133, OTUD4, PBX4, PDLIM5, PDS5A, PHF21A, PHTF1, PIK3C3, POU2F2, PPP1R10, PPP5C, PRDM1, PRDM4, PRKAA1, PRNP, PTPMT1, PURA, R3HDM2, RAB18, RARA, RBM22, RBM7, RBPJ, RFX5, RFXANK, RLF, RNF114, RNF138, RPS6KA5, RUNX1, RUNX2, RXRB, SAP30, SETDB1, SIN3A, SIRT6, SMAD2, SMAD3, SMAD5, SMAD7, SMARCA4, SNAPC5, SP3, SP4, SPI1, SREBF2, SSBP3, STAT5A, STAT5B, STAT6, TAF1, TBL1XR1, TBP, TBPL1, TCF12, TFDP2, THAP1, THAP11, THAP5, THRA, TIA1, TIMM44, TMEM33, TOB2, TOPORS, TP53, TRIM24, TRIM28, TRIM33, TRMT1, TSN, UBE2K, UBE2V1, UBP1, USF2, UTP18, VAMP3, VPS72, WDR83, WRNIP1, XPA, XRCC1, ZBED1, ZBTB11, ZBTB2, ZBTB20, ZBTB24, ZBTB25, ZBTB35, ZBTB43, ZBTB44, ZBTB7A, ZC3H7A, ZCCHC17, ZDHHC24, ZFP90, ZFX, ZHX1, ZKSCAN1, ZNF10, ZNF101, ZNF138, ZNF143, ZNF146, ZNF217, ZNF22, ZNF226, ZNF24, ZNF264, ZNF267, ZNF274, ZNF276, ZNF281, ZNF296, ZNF302, ZNF32, ZNF326, ZNF335, ZNF33A, ZNF394, ZNF426, ZNF430, ZNF431, ZNF444, ZNF451, ZNF480, ZNF506, ZNF524, ZNF580, ZNF581, ZNF600, ZNF622, ZNF639, ZNF652, ZNF688, ZNF692, ZNF721, ZNF75A, ZNF76, ZNF766, ZNF770, ZNF791, ZNF800, ZNF83, ZNF830, ZNF831, ZNF91, ZNF92, ZRSR2
Column: media-5.xlsx-CD8_T_cell_gene_modules-TF

Genes (248): AGGF1, APEX2, ARID3A, ARID5A, ARID5B, ARNT, ASCL2, ASH2L, ATF2, ATF6, ATF6B, ATF7, BAD, BATF, BBX, BCL11A, BCL6, BDP1, CBFB, CCDC25, CCNT2, CDC5L, CDK2AP1, CEBPA, CEBPG, CEBPZ, CLK1, CNOT4, CREB1, CREB3, CREBL2, CSNK2B, CTBP1, CTBP2, CTCF, CTNNB1, CXXC1, CYB5R1, DAZAP1, DDIT3, DHX36, DMAP1, DNAJC21, DR1, DUS3L, DUSP22, E2F3, E2F4, ECSIT, EGR2, ELF2, ELF4, ELK3, ESRRA, ETV3, EXOSC3, FIP1L1, FLI1, FOSL1, FOSL2, FOXN3, FOXO3, FOXP1, FUBP1, GABPA, GADD45A, GAR1, GMEB1, GRHPR, GTF2B, GTF2F1, GTF2H3, GTPBP1, GTPBP6, H2BC15, H2BC21, HBP1, HCFC1, HDAC1, HDAC2, HDAC3, HIVEP2, HMG20B, HOXB2, HSF1, ING4, IRF3, IRF9, IVD, JAZF1, JDP2, KDM2A, KIF22, KLF11, KLF5, KLF7, KLF9, LARP4, MAF, MAFG, MAGEF1, MAZ, MCTP2, MDM2, MECP2, MED30, MEF2A, MEF2D, MITF, MLXIP, MNT, MRPL1, MRPL2, MRPS25, MSC, MTF1, MXD3, MXD4, MZF1, NCOR2, NFAT5, NFE2L1, NFE2L2, NFIC, NFKB2, NFYC, NME1, NMRAL1, NOC2L, NR1D2, ODC1, PCK2, PDE6H, PDLIM5, PHF21A, POLD2, POLE3, POLR2A, PPARG, PPP1R10, PQBP1, PRDM1, PRNP, PSMD12, PTPMT1, PURA, R3HDM2, RARA, RBM22, RCOR1, RELA, REST, RFC2, RFX2, RFXANK, RLF, RNASEH2C, RNF138, RO60, RUFY3, RUNX3, RUVBL1, SEMA4A, SIRT6, SMAD2, SMAD3, SMARCA4, SMARCB1, SMARCC1, SMARCC2, SMC3, SNAI1, SNAPC5, SOX4, SP1, SP3, SREBF2, SSBP3, SSRP1, STAT5A, SUZ12, TBL1XR1, TBPL1, TCF12, TCF4, TERF1, TFAM, TFE3, TFEB, THAP11, TMEM33, TOB2, TRIM28, TRMT1, TRPS1, TSC22D4, TSN, TSNAX, UBE2V1, UBP1, UBTF, USF1, USF2, UTP18, VEZF1, VPS4B, VPS72, XPA, ZBED1, ZBED6, ZBTB11, ZBTB16, ZBTB35, ZBTB38, ZBTB43, ZBTB7B, ZC3H7A, ZCCHC17, ZDHHC24, ZFX, ZHX1, ZKSCAN1, ZMIZ1, ZNF124, ZNF148, ZNF217, ZNF22, ZNF24, ZNF267, ZNF281, ZNF324, ZNF394, ZNF429, ZNF438, ZNF467, ZNF503, ZNF524, ZNF577, ZNF580, ZNF581, ZNF622, ZNF652, ZNF655, ZNF76, ZNF787, ZNF791, ZNF800, ZRSR2
Column: media-5.xlsx-Monocyte_gene_modules-TF

Genes (349): ADNP, AEBP2, AGAP2, AGGF1, AHCTF1, APEX2, ARID5B, ASCC1, ASPSCR1, ATF1, ATF2, ATF3, ATF5, ATF6, BACH1, BACH2, BANP, BCL11B, BCL3, BMAL1, BNC2, BRF1, C19orf25, CBFA2T2, CBFB, CCNT2, CEBPB, CEBPG, CENPB, CLOCK, CNOT3, CNOT4, CPSF4, CREB1, CREB3, CREB3L2, CREBZF, CRTC2, CSTF2, CTBP1, CTNNB1, CUX1, CXXC1, CYB5R1, DAB2, DBP, DDIT3, DEAF1, DGCR8, DIS3, DMAP1, DNMT3A, DNTTIP1, DUS3L, DUSP22, E2F3, E2F4, E4F1, ECSIT, EGR1, EIF5A2, ELF4, ELK3, ELK4, EP300, ETFB, ETV3, ETV6, FEZ1, FOSL2, FOXJ3, FOXO1, FOXO3, GABPA, GABPB1, GADD45A, GAR1, GIT2, GMEB1, GOT1, GTF2A1, GTF2H3, GTF3C2, GTF3C5, GTPBP1, GTPBP6, H2BC15, HBP1, HCFC1, HDAC3, HDAC8, HES6, HIVEP2, HIVEP3, HMBOX1, HMG20A, HMG20B, HOXB2, HOXB4, ID1, IKZF2, ING3, ING4, IRF3, IRF5, IRF9, IVD, KDM2A, KDM2B, KDM4B, KDM4C, KDM5B, KLF10, KLF12, KLF13, KLF3, KLF9, KRABD5, LARP1, LARP4, LAS1L, LCORL, LUZP1, MAF, MAGEF1, MAZ, MBD1, MBD2, MBD4, MBNL2, MEF2A, MEF2C, MEF2D, METTL14, METTL3, MEX3C, MGA, MLXIP, MRPL1, MRPL2, MSI2, MSRA, MTF1, MXD1, MXD4, MYBL1, MYNN, MZF1, NCALD, NCOR2, NF1, NFAT5, NFE2L1, NFE2L2, NFIC, NFKB2, NFYB, NNT, NOC2L, NR1D2, NR2C1, NR2C2, NR4A1, NR4A3, NRF1, NUP107, NUP133, ODC1, OTUD4, PBX2, PDCD11, PDLIM5, PDS5A, PHF21A, PHTF1, PIK3C3, PKNOX1, POU2F1, POU2F2, PQBP1, PRDM1, PRKAA1, PTPMT1, PURA, R3HDM2, RAB18, RARA, RB1, RBM7, RBPJ, RCOR1, RFX5, RFXANK, RLF, RNF138, RPS6KA5, RUNX1, RXRA, RXRB, SETBP1, SETDB1, SIN3A, SIRT6, SMAD2, SMAD3, SMAD4, SMAD5, SMAD7, SMUG1, SOCS4, SOX4, SP1, SP3, SP4, SPATS2, SPI1, SRBD1, SREBF2, SSBP3, STAT5A, STAT5B, STAU2, TAF1, TBL1XR1, TBP, TBPL1, TCF12, TFEB, TGIF1, THAP1, THAP11, THAP5, TIA1, TIMM44, TMEM33, TOB2, TOPORS, TP53, TRIM24, TRIM28, TRIM33, TRMT1, TSN, UBE2V1, UBP1, USF1, USF2, UTP18, VAMP3, VEZF1, WDR83, WRNIP1, XRCC1, ZBED1, ZBTB1, ZBTB2, ZBTB20, ZBTB24, ZBTB25, ZBTB35, ZBTB38, ZBTB4, ZBTB43, ZBTB44, ZBTB7A, ZC3H7A, ZCCHC17, ZDHHC5, ZFP14, ZFP90, ZFX, ZHX1, ZKSCAN1, ZNF10, ZNF101, ZNF138, ZNF143, ZNF146, ZNF160, ZNF195, ZNF217, ZNF224, ZNF226, ZNF236, ZNF264, ZNF266, ZNF267, ZNF274, ZNF276, ZNF281, ZNF296, ZNF302, ZNF317, ZNF32, ZNF326, ZNF331, ZNF335, ZNF33A, ZNF362, ZNF37A, ZNF384, ZNF394, ZNF410, ZNF414, ZNF426, ZNF429, ZNF430, ZNF431, ZNF44, ZNF444, ZNF451, ZNF480, ZNF493, ZNF506, ZNF524, ZNF580, ZNF581, ZNF600, ZNF611, ZNF622, ZNF639, ZNF652, ZNF677, ZNF683, ZNF688, ZNF692, ZNF708, ZNF718, ZNF721, ZNF746, ZNF749, ZNF75A, ZNF76, ZNF766, ZNF770, ZNF791, ZNF821, ZNF83, ZNF830, ZNF831, ZNF836, ZNF84, ZNF875, ZNF880, ZNF91, ZNF92, ZRSR2, ZSCAN18, ZXDC
Column: media-5.xlsx-NK_cell_gene_modules-TF

Genes (435): ADNP, ADNP2, AEBP2, AGAP2, AGMAT, ANXA1, ARID3B, ARID5A, ARNT, ASCC1, ASH2L, ASPSCR1, ATF1, ATF2, ATF7, AVEN, BACH1, BACH2, BAD, BANP, BCL11A, BHLHE41, BMAL2, BRF1, BRF2, C19orf25, CBFA2T2, CBX7, CCNT2, CDK2AP1, CEBPD, CENPB, CFL2, CIC, CLOCK, CNOT3, CNOT6, CREB3L4, CREBL2, CREBZF, CREM, CRTC2, CSTF2, CYB5R1, DBP, DDIT3, DDX20, DEAF1, DGCR8, DMAP1, DNMT3A, DUS3L, E2F3, E2F5, E2F6, E4F1, EGR1, EIF5A2, ELF2, ELK3, ELK4, ERF, ESR1, ESRRA, ETV2, ETV3, FIZ1, FOSB, FOXJ3, FOXK1, FOXK2, FOXO1, FOXO3, FOXP1, GABPA, GABPB1, GFI1, GIT2, GLI4, GLYCTK, GMEB1, GMEB2, GPAM, GTF2H3, GTF3C2, GTPBP1, GZF1, H2BC21, HCFC2, HDAC6, HDAC8, HES1, HIC2, HINFP, HIVEP1, HIVEP2, HMBOX1, HMG20A, HOMEZ, HSF2, ID1, ID2, IKZF5, ING3, ING4, IRF5, IRF8, IRF9, IVD, JDP2, KAT2A, KDM2B, KDM4A, KDM4B, KDM4C, KDM5B, KDM5D, KLF12, KLRG1, KRABD5, LCORL, LUZP1, MAFG, MAP4K2, MAPK1, MBTPS2, MCTP2, MECP2, MEF2A, MEF2D, MESP1, METTL14, MEX3C, MGA, MIOS, MIXL1, MLXIP, MNT, MSC, MSI2, MSRA, MTA3, MTF1, MXD1, MYNN, MYPOP, MZF1, NCOR2, NF1, NFAT5, NFATC2, NFATC3, NFE2L1, NFE2L3, NFIC, NFYA, NNT, NPDC1, NR1D2, NR1H3, NR2C1, NR2C2, NR3C1, NR4A2, NRF1, NUAK2, NUP133, OTUD4, PAX5, PAXIP1, PBX2, PDCD11, PDLIM5, PHF21A, PHF8, PHTF1, PICK1, PIK3C3, PIR, PKNOX1, PLAG1, PLAGL2, POLR3A, POU2F1, PPARA, PPP2R3B, PRDM15, PRDM4, PRKAA1, PRNP, PURA, R3HDM2, RARA, RBAK, RBBP5, RBM7, RBPJ, RCOR1, REL, RFX1, RFX3, RFX5, RFX7, RFXAP, RLF, RORA, RPS6KA5, RREB1, RUFY3, RUNX1, RUNX2, RUNX3, RXRB, SCMH1, SETBP1, SETDB1, SIN3A, SIRT6, SMAD2, SMAD4, SMAD5, SMUG1, SNAPC4, SNAPC5, SOCS4, SOX4, SP1, SP2, SP4, SRBD1, SREBF1, SREBF2, SRF, SSBP3, STAT5B, STAT6, STAU2, TAF1, TBP, TBX21, TERF1, TERF2, TFCP2, TFDP2, TFE3, TFEB, TGIF2, THAP1, THAP5, TOB2, TOPORS, TP53, TP73, TRIM21, TRIM24, TRIM33, TRIM66, TSNAX, UBE2V1, UBP1, USF1, USF2, VAMP3, VDR, VEZF1, WDR83, WRNIP1, XPA, XRCC4, YOD1, ZBED1, ZBED6, ZBTB1, ZBTB11, ZBTB17, ZBTB2, ZBTB20, ZBTB24, ZBTB25, ZBTB35, ZBTB40, ZBTB43, ZBTB44, ZBTB45, ZBTB48, ZBTB7B, ZC3H11A, ZC3H7A, ZDHHC5, ZEB1, ZFP62, ZFP64, ZFP91, ZFPM1, ZFX, ZFY, ZHX1, ZHX2, ZKSCAN1, ZKSCAN5, ZMIZ1, ZNF10, ZNF100, ZNF101, ZNF107, ZNF12, ZNF121, ZNF124, ZNF138, ZNF141, ZNF143, ZNF148, ZNF160, ZNF174, ZNF195, ZNF215, ZNF217, ZNF224, ZNF226, ZNF227, ZNF236, ZNF248, ZNF251, ZNF254, ZNF26, ZNF263, ZNF264, ZNF266, ZNF267, ZNF274, ZNF275, ZNF276, ZNF280D, ZNF281, ZNF282, ZNF296, ZNF3, ZNF302, ZNF317, ZNF32, ZNF324, ZNF331, ZNF335, ZNF33A, ZNF33B, ZNF341, ZNF35, ZNF37A, ZNF384, ZNF394, ZNF397, ZNF398, ZNF407, ZNF408, ZNF41, ZNF410, ZNF414, ZNF426, ZNF429, ZNF430, ZNF431, ZNF44, ZNF444, ZNF445, ZNF451, ZNF460, ZNF48, ZNF480, ZNF490, ZNF493, ZNF506, ZNF507, ZNF519, ZNF524, ZNF526, ZNF532, ZNF544, ZNF552, ZNF557, ZNF561, ZNF562, ZNF567, ZNF574, ZNF586, ZNF587, ZNF592, ZNF598, ZNF600, ZNF611, ZNF621, ZNF652, ZNF654, ZNF655, ZNF664, ZNF668, ZNF669, ZNF672, ZNF675, ZNF678, ZNF684, ZNF688, ZNF689, ZNF692, ZNF708, ZNF714, ZNF721, ZNF740, ZNF746, ZNF749, ZNF75A, ZNF76, ZNF761, ZNF766, ZNF770, ZNF780A, ZNF787, ZNF789, ZNF791, ZNF814, ZNF821, ZNF830, ZNF836, ZNF84, ZNF841, ZNF85, ZNF875, ZNF880, ZNF90, ZNF91, ZNF92, ZRSR2, ZSCAN16, ZSCAN2, ZSCAN5A, ZXDC
Column: media-5.xlsx-Plasmablast_gene_modules-TF

Paper: PMC7885916
